Paper: PMC8421395
Source: Rummagene, which extracts columns of genes from supplementary tables. Genes are given as human symbols even where the study used another organism, and not in the table's order.

Column: 41467_2021_25568_MOESM1_ESM.docx-8-Gene_name
Caption: models with different initial histone tail configurations and performed 42 different runs totaling about 4**1**  Supplementary Information
Genes (23): ACTL6A, ATF7, BAZ1B, BPTF, CETN2, CHD1L, HLTF, KDM2A, PARP2, PMPCA, RAD23B, RFC1, RFC2, RFC3, RFC4, RFC5, SMARCA2, SMARCA4, SMARCA5, TREX1, USF2, XRCC5, XRCC6

Column: 41467_2021_25568_MOESM1_ESM.docx-8-Gene_name_1
Caption: models with different initial histone tail configurations and performed 42 different runs totaling about 4**1**  Supplementary Information
Genes (23): AHCTF1, APTX, BANF1, CCDC86, DDB1, DDB2, DNTTIP1, HMG20B, KMT2A, LIG3, MDC1, MIDEAS, PARP1, PNKP, RIF1, RPA1, RPA2, RPA3, SCML2, TFAM, TOP2A, TOP2B, XRCC1
